Paper: PMC10636045 (part 3 of 3)
Source: Rummagene, which extracts columns of genes from supplementary tables. Genes are given as human symbols even where the study used another organism, and not in the table's order.

Column: 41514_2023_122_MOESM1_ESM.xlsx-supplementary_table_4-Unnamed_42
Caption: transcript as bait was re-calculated using donor age as a covariate. This approach identified 75**2**  Supplementary dataset
Genes (211): KDR PTP4A2 HBEGF CREB5 LPGAT1 CNDP1 HMGN2 STMN1 DDX21 TCEAL7 BCCIP KIAA0408 SET SLAIN1 ZNF121 SLC38A1 TMX4 ADAMTS1 CDV3 TTLL7 ETF1 TOMM20 CCL4 HECW2 MYLIP UIMC1 HARBI1 TMEM255A STMP1 ANP32A PLLP QDPR IFI44L ABTB3 CNTN1 PAH PROX1 SARNP SGK1 PRKAR2B HDX SRP54 CD55 DGKH SLCO1A2 MYLK SLC30A9 CRYZL1 ELAPOR2 WTAP NME7 CIT FKBP5 CYLD CRPPA WEE1 RMI2 HSPD1 DNAJC12 TARS3 NPM1 ST3GAL6 PLP1 NFIL3 TPD52 TNFSF9 ERICH5 STAMBPL1 CLDN11 CNTNAP2 GFRA1 EMC6 TF PHLDA1 PITPNB SVIP SLC25A30 SPOCK3 ATF1 ARHGEF37 APTX ACSL1 SHTN1 AGTPBP1 RWDD4 PNRC2 ZNF79 ZEB2 MED4 CLDND1 COL21A1 BACH1 ANK3 ST18 ETS1 LYSMD2 HNRNPH3 FAM107B MRPL30 PLK2 CCL2 RPL22 PDZRN4 EDIL3 ABRACL RPS4X GEMIN6 NUDT16 STX7 GLDN MRPL22 TRIM44 PTGES3 S1PR5 KLF2 ANLN AMD1 NECAB1 MAN2A1 PDCD4 CHCHD7 PGM2 CDC7 NKAIN2 REPS2 PEG3 GLCE RIMS2 SEH1L PDE1C DCAF4 FANCB TVP23B H2BC18 CNOT6L PLRG1 RASSF2 LRR1 OPALIN DNAJC6 UHRF2 VRK2 GNAI1 C21orf91 FAABTP CKS1B LZIC ST3GAL5 CD83 PCLO ATG4C MRPL48 CPNE8 PROS1 ENPP2 GSTM3 SLC24A2 THBS2 PRELID2 ABI3BP SERINC1 EHF DUSP10 PRUNE2 CCDC121 IER3IP1 TMEM144 CMAS DYNC1LI2 PELI1 NUAK1 ABCA8 PPIH ST6GALNAC3 CDK19 ANGPT1 BCAS2 SNX6 BNIP3L AGBL3 CHMP4A P2RY2 RAPGEF5 PTMA TMEM64 RXYLT1 PIEZO2 ERMN CNTNAP4 HNRNPA1L2 CGREF1 AGBL4 FMR1 METTL18 SYNJ2 SCG2 GNL1 LPAR3 PSMB9 SPATA7 EPHA6 EVI5 SH3TC2 YPEL5 AK5 ANKRD28 CDKN2C DDX60L PEX5L FBXO32 ZNF483

Column: 41514_2023_122_MOESM1_ESM.xlsx-supplementary_table_4-Unnamed_54
Caption: transcript as bait was re-calculated using donor age as a covariate. This approach identified 75**2**  Supplementary dataset
Genes (43): DDX60L CD83 CRYZL1 FAM107B ELAPOR2 PELI1 LPAR3 ZNF121 MYLK AMD1 WEE1 CREB5 PNRC2 PEG3 RWDD4 ZNF483 HNRNPH3 FBXO32 NECAB1 GFRA1 IER3IP1 CDC7 CDV3 HDX FKBP5 PLK2 DUSP10 TRIM44 TCEAL7 ADAMTS1 CNTN1 BCAS2 FMR1 METTL18 SYNJ2 ANKRD28 TMEM255A CNOT6L CPNE8 TARS3 SRP54 TMEM144 GNAI1

Column: 41514_2023_122_MOESM1_ESM.xlsx-supplementary_table_5-Partial_Paired_Correlations_age_adj_r_-0_7
Caption: transcript as bait was re-calculated using donor age as a covariate. This approach identified 75**2**  Supplementary dataset
Genes (406): USP53 ATG2B PLXNA4 TAF9B ETNK1 TTC3 SRSF10 STXBP4 ZZZ3 SCAF11 ARAP2 BGLAP PDCD6IP ARL4C HDX MARF1 MTERF2 SRSF1 AKAP9 USP47 CSRNP3 NBPF15 SENP6 FNIP2 ZNF708 ZNF177 ZNF429 RBM25 ARHGAP24 MYO5A ZNF566 BOD1L1 AP4E1 KMT2E TOP2B CENPF LOX RHOQ BCAS2 GNA13 CCNT2 SPAG9 SULT1A3 ZNF382 ZEB1 DCLRE1C SMC3 PNN ABRAXAS1 CASK ANKRD20A1 GOPC GCC2 GABRA2 MYEF2 NABP1 FAM135A RBM41 DMTF1 PPP1R9A KDM6B PPFIA2 NIPBL ZHX1 BPTF TAOK1 EFHC1 GPR180 CEP126 ATP2B1 DIP2A ZNF713 ZNF234 SNX2 ZNF84 NR2E1 NOP58 MYSM1 SLK NRIP1 FREM2 LIMA1 PGAP1 ZNF33A ZNF577 ECHDC1 CEP290 ZNF227 LATS1 LNPK CCDC112 NPIPB3 CLIP1 RBPJ QSER1 ALMS1 FMR1 NT5C3A ERBIN SAV1 EHBP1 SRSF11 SACS POLR3E PPTC7 PTCHD1 ZNF221 AHI1 GOLGB1 KANSL1L N4BP2L2 CFAP44 CEMIP2 HNRNPA3 KMT2C ZNF112 ZFP1 PEG3 TRIP11 ZNF510 PUS7L ZNF195 REV3L CLHC1 UACA CENPN CCL3L1 CEP295 RANBP2 NEK1 PCSK1 PCDH9 PRPF38B SCN8A HELZ ASAP1 TCEAL7 GUF1 ZC3H6 DST ZNF621 ARHGAP21 EIF5B PPP1R12A RO60 CMYA5 CEP128 RBM28 IER3IP1 SYNE1 FAM24B MALT1 H2AC17 TASOR GRIA4 VPS13A MIA3 CHD9 BAZ2B BLTP3B ANKRD36B PTPN13 CCDC14 PWWP2A ATRX MEF2A LYST IFT81 KTN1 R3HCC1L NKTR NSRP1 ZNF615 CEP170 USP34 SLC7A11 DHX36 PIK3CA BRWD3 CEP152 ZNF117 COG6 ZNF292 MPHOSPH9 ZNF180 ANKRD50 WDR26 CEP95 RGPD5 JMJD1C IPMK PTBP2 GOLM2 TLK1 NEMF UBN2 CHORDC1 DCUN1D5 RNMT CCPG1 ZNF624 CSMD2 C2CD5 CCDC144A MCM8 REST RWDD4 SLTM HECTD1 FAM184A BBOF1 NAA50 CFAP418 ZNF711 PIK3C2A WDSUB1 CEP83 FAM169A PCDHGA3 ZNF407 ZMYM2 DYNC2H1 RESF1 NFAT5 CPLANE1 MBNL2 MKLN1 INSM1 YTHDC2 ZNF883 TARS3 DENND1B PTAR1 PPIG ZNF37A USP1 F8A1 CPNE8 MPHOSPH8 OPA1 PPID CKAP2 DMD KIAA0586 CCDC82 PHF20L1 ERCC6L2 KIF21A USP24 PCGF6 PURG BDP1 PCM1 ZNF181 CEP78 SMC5 ZNF189 ZBTB11 CCDC125 CEP112 SCAI ANO5 ZNF253 MAP7D3 HDGFL3 USF3 RANBP6 OTUD4 SLC25A32 IPO8 ZNF431 CNTLN EXO1 NAPB MTMR2 DNAJB14 DNAJC2 SREK1 MAGOHB CDC42BPA ATAD2B BCLAF3 FZD3 DKK1 FNBP4 TBC1D31 THOC2 CDKL2 XRN1 ZNF844 ZNF91 RAPH1 ZNF267 USP45 SENP2 CAMSAP2 CEP350 BIRC2 LHFPL6 IRAK4 ZFP28 ZNF43 PHF3 PRRC2C SETX UBLCP1 TUG1 RB1 JMY AK9 KIF3A KIN HACE1 MIER1 ARMCX4 UTRN MTR AHCTF1 CCNJ APPL1 BRD10 ZNF605 FRA10AC1 EEA1 PTPN4 DNAJC13 HOOK3 ARID4A KIF2A THOC1 HAUS6 ANKRD26 CDV3 SLC35B3 RGS17 SOS1 RSRC1 ACADM FUT9 SMG1 HBS1L CCSER2 B3GNT5 FLACC1 BLTP1 RLF DICER1 GOLGA4 PNISR BTBD8 ZNF585A ODR4 ANKRD36 SRFBP1 SETD4 EAF2 CCDC88A BRD2 RBM6 FEM1C RBAK USP25 SMCHD1 FER CDC7 APC VPS13C ITSN2 DCUN1D1 ROCK2 AEBP2 TGFB2 UBR3 KAT6B KRAS RIF1 SKIL TPR LONRF2 SKIC3 LCORL ZNF727 ATG5 CAPSL CD2AP RANBP3L GMCL1 TBC1D12 FXR1 SLC25A27 TDG ZBTB41 PLCB1 ARFGEF1 ATP11B GTF2H5 ZSCAN16 PSIP1 KIF27 ZNF415 POLR1F PRPF40A RSF1 RPS6KB1 MAP4K3 ZNF81
